Gene lists read by software from the paper's tables and supplementary files (Rummagene). Names were converted to human gene symbols, whatever the organism studied; row order is not kept.

Genes (1995): IL1RAPL2, MAST2, IWS1, PAPPA2, ZNF415, ACVR1B, CYP1A1, DDX31, AP3B2, NCAN, NUP62, OR5AC2, FOXA2, KIRREL1, BHLHE22, SIX3, WHRN, KCNB1, ZNF282, KLHL40, PCDHB16, MAGEB16, ID2, PNISR, ARPP21, FTMT, MFSD6L, ELK4, LRRC32, SGIP1, RBM46, PPFIA4, KLK7, NUP107, GPR4, ROR1, BRI3BP, CPLX1, VSTM1, LRRC4C, ZNF224, TSPEAR, NXNL1, MYBPC1, DMRTB1, PSMB10, LPO, GTF3C2, MAML2, BCAR3, ZSCAN4, PABPC1, ATP6V0A2, NLRP10, EGFR, OR6Y1, AP3S2, PLCB3, VWA3A, AKAP8, CFAP61, ESF1, SMYD4, OPTC, SEMA3D, PRKACB, KLHDC10, CTTNBP2, KIF2B, OR1L3, ZNF433, STAP2, KLHL28, ASIC5, CFH, ITGA11, ABCB1, BICD1, RANBP9, PRKAB2, FBXO17, PANK3, PFKP, FGD5, PAIP2B, FAM193B, NXPE2, KCP, MMUT, CREB3L3, ALAS1, VPREB1, OR8K1, MRGPRD, TPCN2, ADSS1, CRHR2, CPN2, PCSK9, MAN1C1, VWA3B, NELL2, ADAR, OVCH2, NLRP4, CFAP69, PRDM4, RASD2, PRCP, ZNF496, ADAMTS10, EPS15, WNT5B, SCMH1, SERPINA12, ALCAM, DLL1, PLRG1, EXO1, CD4, RALGPS1, SLC2A9, TRIP4, SORCS3, KCNH7, TDRD5, UBE2Q2, CACNA2D1, SIGLEC6, PNPLA8, NTN3, KIF6, SERTM1, FJX1, BPIFA3, KCNK17, VSTM5, ADAMTS15, ADGB, AMFR, USHBP1, ZNF671, TUT1, PCARE, SLC7A4, HNF4A, SLC9A9, TRIM11, SLMAP, PTGFRN, SPEM1, U2AF1L4, ZNF800, OLFM3, SOAT2, OR6F1, CCDC180, CFAP57, CDH10, ADCY2, VAV2, KCNH2, CYP8B1, CRLF1, FAM53A, ADRA1D, NLRP2, TPRX1, FBLN1, RNF123, AVEN, CCDC61, FA2H, POLRMT, PRMT9, GPC2, TBX18, FMR1, OR5D14, PRAMEF4, FAM78A, KRT72, NUB1, DENND2A, PARVG, ITGAM, BNIPL, ELN, CEP162, HPS5, FAM161B, NOVA1, CATSPERD, DNMT3B, POTEF, LY75, CDH22, SLC22A25, GFOD1, TH, CCDC54, SCUBE1, CHD1L, EFNA2, GNAS, GARIN3, HCRTR1, ZBTB18, STK31, ARHGEF37, SELENON, UGT2B4, CCNI, F10, MYH1, OXCT1, RAD54L2, EPHA6, NFE2L2, PLD5, ADARB1, ADAMTS12, MAP4, CNGB1, CD300LB, ARHGEF25, MAPDA, HPCAL4, CAPZA3, RAD21L1, RNASE4, ZMIZ2, C1orf141, KYNU, TTC23, R3HDM1, ANXA4, PPM1B, GMEB2, MCOLN1, PPP2R1B, EPGN, CYP51A1, NOBOX, SCTR, IBSP, AP3D1, CKB, ARHGAP42, ALDH1A1, GPR107, PACRGL, ZSCAN5B, UBE4B, ZNF467, CLEC2L, MRGPRX4, SLC26A4, MYO1A, FOXA1, CSGALNACT2, TRAPPC10, SLC5A4, SLC37A1, SP140L, TRAF3IP3, TRPM3, SYTL2, BAZ1B, PIGR, LSP1, MRC2, WASF3, NPHP4, KL, ZFP64, CHCHD5, ENTREP2, TP53AIP1, EPHX2, PLCXD2, FBH1, ZNHIT3, PRR12, COG5, CCDC102A, GREB1L, C17orf78, ARNT, ZNF667, C2CD3, MYB, VPS41, NID2, ZC3H13, SLC7A8, PTPN3, DCLK2, NES, HELLS, TMEM201, RAD21, SUGP2, CCDC125, SPP2, PCDHB3, JAG1, CACNA2D4, NOP58, SEMA6D, PRAMEF12, COPZ2, ZFP30, NRCAM, C17orf67, CPNE7, CRYAA, SLC6A7, LSM14A, NOS2, CYTH3, ACTL6B, RNF43, MGAT4C, OR2B6, UBE2O, MRPL10, KLC3, NCAM2, PGC, ARHGAP24, GTPBP3, KCNJ5, ADGRA3, TNFRSF10C, RAD51AP2, ZNF223, CDH19, ZNF335, B3GNT3, ZIC1, TMCC3, ADAMTS20, RNF38, WDR49, STAMBPL1, ERN2, CYP27C1, MUC7, EVC2, LAMC2, SCN10A, OSER1, PRUNE1, ADAM10, CAMK1G, CFAP54, CPA4, CHST1, CSNK1A1L, SLC29A2, IL1RN, GPA33, NAA15, SGSM1, ADAMTSL5, PCYT2, REG1B, CD163L1, CCDC17, IMMP2L, NEK3, FBLN2, TAF1L, RGR, OR56A3, P4HA2, KIF20B, PDZD8, SHMT2, MMRN1, FBXO40, VRTN, SV2A, HNF1A, FEZF2, VN1R2, TDO2, PRDM8, GRAMD2B, TICRR, RDH13, SERPINE1, CLIP2, TOGARAM1, SEPSECS, CHSY1, SGCZ, ENTPD2, KCNIP3, GCNT4, GUCY2F, FZD10, CDKN1B, TNFRSF9, TUBG1, DTD1, COL27A1, REPS1, TPX2, KLHL33, OR2C1, MMP11, FZD9, CTH, FAM78B, MASP2, GIMAP5, COPS5, ABCC6, CASR, PCDH18, OPLAH, HS3ST5, PRDM10, VWC2L, OPRK1, CD1B, DUSP16, BCAN, INPP5B, TP53, RNF112, ANAPC2, CECR2, IMPG1, WFDC6, NALCN, FRMPD2, SLC12A3, HDAC11, ERCC4, EPB42, CD5L, FIBCD1, BRF2, CTNND2, BTRC, ABCC4, SEC14L5, AMBRA1, FBXO22, SLC44A5, ST6GALNAC1, FAM194C, SMO, ORC1, CFAP65, COL1A1, ZBBX, TSLIG3A, TRPA1, PIP4P2, SLC6A15, SALL4, SATL1, FITM1, DIRAS2, SERPINB7, MANSC1, TACO1, NR1H3, SPAG4, NAPRT, ATXN7L3, PMEL, COL17A1, MAP2K1, GNE, SEMA5B, ITPRID2, LRRC7, PYGO2, APOH, CCDC150, SLAMF1, XRN2, ST8SIA6, PDLIM7, OR10T2, PCDHA1, ADCY7, KBTBD6, TSSK1B, HHIP, LRRFIP1, ANGPT1, MIOS, CCT8L2, CBLN3, FZD6, LRRC19, PRR23E, OR6C6, GALC, PEX16, TMEM169, MARVELD2, KDM8, PAK1, ZNF598, C1QTNF7, UBASH3A, FCRL1, KIF18A, GRID2IP, SLC35G1, CLDN3, ROBO4, SDE2, ESRRG, CNST, LCP1, NCKAP5L, EFCAB5, EIF4G3, TEKTL1, CHEK2, IGSF22, SALL1, ZMYND15, TTK, ALDOC, INSRR, L3MBTL1, MED25, GRM1, IL4, AADACL4, GRM8, SPNS1, PAMR1, NXPH2, ELAVL2, IQGAP3, CNTNAP5, FRMPD1, SPATA31E1, MPPED1, GABPB1, ARHGAP25, POSTN, TOPORS, CHRDL2, CATIP, ZHX1, RPL37A, EPB41L3, FDXACB1, KEAP1, GYS2, CRYBA4, ZNF852, NLRP12, ZNF57, C2CD2, ASPH, TUBGCP6, AFMID, TAF5L, TRIM17, CACNA1E, BCL2L13, OR14A16, CACNG3, KLHL12, PLEKHF2, PIK3CG, MTPAP, CDCP2, MTA2, ADCY3, TMEM70, FRRS1, SESN1, HSD17B2, RALGDS, ELMO3, CDKN1A, KRAS, COL24A1, LPA, KCNK13, KCTD3, EXOC3L1, KLF17, CPNE6, ANK2, OR14I1, OPN5, HSP90AB1, PAX9, CTNND1, ILK, SCAPER, TIMD4, PPP1R42, SLFN14, GAS2L2, HEATR3, PROX1, MUC3A, LRRN2, AP4B1, SF3B1, DZIP1L, STON1, GOSR1, SGK2, RGS7, GPR37, PHRF1, COL4A1, UQCRC2, MAP4K5, ADGRF3, LCT, LOXHD1, RBFOX1, SMG5, ACAD11, CEP85, CRNN, SLC6A16, SYMPK, LOXL4, GALNT14, FXYD6, APLP2, PDZRN4, SARAF, ERN1, ADAD2, APLP1, ASPHD2, HHLA2, IQCK, NCAPD3, MTHFD1, TRAM1L1, NME8, DLX2, ZKSCAN1, RXFP3, MTUS2, CPPED1, KCNG1, UACA, TSKU, KIT, PLPP7, TBC1D19, GRM2, SLC30A10, SLC13A3, TUBGCP3, GALNT3, OR2F1, CHAT, CEP97, NCS1, SATB2, CPED1, GNA13, ZNF19, KCNV1, ABCC8, XIRP2, FAM234A, SPG7, ZNF560, IGFBP3, ANXA7, CFAP91, HSPB3, SERAC1, OR52R1, MXD4, NPR1, NR4A2, ARHGAP11A, RSL1D1, ALDH1A2, TFB2M, OR51E1, ZKSCAN5, DMAC2, TNR, CDH16, CEP170B, CAPN12, PDE1C, PABIR3, KCNK9, BPNT1, TAS2R16, DDX59, G6PC2, OR51M1, SLC4A2, LRGUK, WASF1, NSUN2, IMP3, MC3R, MFRP, MYL10, SUGP1, GRK6, ZFAT, PPM1G, LNPK, GMPR, DPF3, ZC3H8, CYP7A1, PCDHGA2, SEZ6, MYRIP, PCCB, GBE1, UBAP2L, CCDC136, TPH2, PRSS1, ASB5, RCOR2, CALCR, DPY19L3, EPRS1, CPSF7, TRAT1, EXT2, TP53BP1, KCNA4, DARS1, AASDH, MAGEC2, DARS2, TROAP, ACE, SIGLEC12, IFNK, TRPC4, MMP16, MC5R, ZNF804A, INPPL1, SPATA32, NPTX2, MORF4L1, IL12RB2, TXNIP, SLC14A2, BMAL1, SAXO4, TNFRSF1B, IFNAR1, MORC1, ATG7, C3orf38, ITFG1, UBE3B, PPFIA2, DACT1, TNFRSF11A, SH2B2, RAD51D, ZPLD1, FAM9B, GATA3, NOD2, YRDC, NLRP13, SENP5, DNAJC30, PREX1, NUCLEOLIN, SEC23A, SRMS, NOP10, OR51B4, VTA1, RAF1, ITGAL, CTNNA2, PGLYRP2, GLI2, PDZRN3, PSG5, YES1, BMP2K, PARL, VWCE, ADGRB3, BUB1B, GCKR, CAMK2B, TSKS, CTU2, INPP5D, THAP6, HGF, HEXD, NQO2, IL19, SIKE1, LIN28B, TIPARP, VPS35L, STX18, ZNF501, KATNIP, IRX2, SSUH2, OR11L1, SEZ6L, POLN, API5, CHST8, ERCC1, ZFTA, TSPYL6, TRIM68, PCNX4, GDAP1L1, FOLH1, PEG10, ZNF565, TMEM132C, L2HGDH, ZUP1, OGDHL, FAM124A, MAP2K7, COL9A2, RB1, SORBS2, DALRD3, NKAPL, MASP1, MICAL1, PRELID3A, PAM, IRF2BPL, SACK1F, OR7A10, PROCR, CDH8, KRI1, ARHGAP44, TRIM24, SPO11, VANGL2, DCDC1, NAA60, NFKBIZ, MTMR12, RAP1GDS1, MYOCD, TDRD10, AEBP1, COPS9, NEUROG1, NUCB1, SIGLEC1, CWH43, ADH6, OR2B11, SEL1L3, ZNF395, TRIM3, VSTM4, CANX, ADAMTS4, CDC14A, CHN2, LBR, C11orf42, PTK7, HELB, CRP, RAD51C, TRHR, CLSTN2, ADCK1, PDE1B, USH1C, ELAVL3, SSTR5, COL5A3, IMPDH1, EHMT1, MYO19, STK11, OR51A7, XKR3, KRT82, OR1Q1, HID1, AMH, FAAH, KIR2DL4, LGI2, PHF20L1, OR2T10, ARMC9, OR4P4, TMPRSS4, RASGRP2, CRK, EEF1D, NLRP5, SIX4, MINK1, KLHL1, RYR1, CHMP7, CD19, SLC67A2, TBX5, AGTR1, PTCD1, LRRC39, CHAF1A, ITGA8, MDGA2, ARPC4, SLC39A12, MRGPRG, CRISP1, SPHKAP, TOPAZ1, INHBA, ITPKB, BCL6, ACTL8, KLHL21, HINFP, ADAT1, SF3B2, HS3ST2, KPTN, ATP5PF, NAALAD2, SFRP5, COL13A1, TESMIN, CLEC9A, OR11G2, ERG, PAAF1, PTEN, PCDHB11, SCP2D1, MPZ, CCDC12, SI, DUSP15, DPY19L2, TXNDC2, ALPL, SLC20A2, ADAM30, TMEM235, DAB1, PRSS12, CYP27A1, TCP10L, ZNF195, MS4A7, SERINC5, ADGRD2, UBR7, PRSS38, CRELD1, CDKN2A, INTS1, OR8K5, CYYR1, COL3A1, ADGRB1, MAP2K2, ZNF572, SNTG1, OR52W1, NXPE1, ARSI, NTM, GP6, SP140, ZNF655, ZFYVE1, CALHM5, ITIH2, NTNG2, CYP26B1, ZSWIM8, GIMAP6, NRG3, TESPA1, DOCK2, THNSL1, HOXA6, UNC45A, MYO1G, GPD1, EPN2, SAYSD1, LMX1A, APPL2, BAMBI, SLC6A20, ELOVL4, CCBE1, OR4K2, SAMM50, SCUBE2, ABCA9, NCOA2, ANKRD30A, GRIP1, ADNP, SACK1B, ECI2, GPR148, ZMYM1, RAPGEF2, FCGRT, KIF4B, MYH11, XIRP1, IFT172, SYCP2L, RAB18, AK9, ENOX1, PASD1, WASHC4, GET3, EBF1, TRDN, CUL4A, MCM8, HAS2, RABIF, UBAC1, CA9, SLC44A1, IRGC, GRIA1, OR10A6, COL4A2, SOS2, C1orf105, ROCK1, RUNX1, CASKIN1, TEKT3, POLM, ME3, SARDH, PPP2R1A, AFAP1L1, PTGS2, PRKCH, OR5J2, GABRA5, NFATC1, MVK, CLPB, GIMAP8, UPF2, FOXG1, MIER2, PIK3CA, IQUB, HAND2, SLC37A3, GJD4, TCHH, MUC13, TRIM9, RTL1, ADGRA1, DPP6, CLC, HAPLN2, SH3D19, SLC6A18, LENG8, KIF17, LMNB1, ASPN, UMOD, TBX15, PCNX3, CDH12, DSG3, ZBTB4, CDH20, TRO, TRHDE, COL14A1, ARHGAP30, KIF16B, TLR9, DOCK1, SELP, LDB2, ITGAE, KRT74, SLC9A3, NBL1, WDR62, ST18, OR4N5, POU6F2, QSOX2, MAPK1, ATL2, SPOCK3, CBY2, MARCO, SMC5, C11orf21, ENKUR, KIF18B, ATRIP, UROC1, MRPL39, URAD, TPPP2, SERPINB4, REG1A, SLITRK3, PTCHD4, GRWD1, KRT76, CNOT12, TCP11L2, ADPGK, SLC22A7, MPEG1, TMEM38A, DPH7, LRFN1, MS4A14, SYT4, OR2G6, PLXND1, DYNLL2, ISLR2, PYDC2, OR2AK2, RIPK4, IL10RA, CRTC1, PXDNL, ZNF804B, GP2, TPTE, LAMB1, TRMT2B, SLC28A1, GSKIP, SVOPL, SHCBP1L, CPA2, NASP, OR6A2, CNTNAP1, ERV3-1, MYOZ3, TMEM232, EHF, TAS2R1, DDB2, SIRT1, PLCH1, C1QTNF2, SLIT2, COA7, KCNT1, ST13, NACAD, PAX4, DTNB, KIAA0319, KLRK1, E4F1, ABCC5, PDIK1L, MNDA, JAKMIP1, CATSPERT, SLC22A12, C8B, TRIM37, KDR, ARAP1, CHID1, OR4A16, OR7C1, MAGEF1, ACP3, AHSG, IL31RA, ITGAX, ZNF521, RPAP1, OR7G2, ERCC5, ARC, NOL4, ZNF343, SLC35D4, NKX6-3, ZNF835, CPXM2, AGMAT, NELL1, PPARD, PRDM15, NPHS2, OR10AG1, ADAMTS13, SLC26A7, HTR7, ESPL1, MYPN, ECM2, NFATC4, DNA2, WDR27, REDIC1, SLC6A1, CEP89, ANKUB1, ADGRL4, PHOSPHO1, TMEM196, CACNA1S, CRIP3, OSBPL5, SLC39A5, SERPINB13, ZP2, AUH, TMTC2, TGS1, TRPM5, C7, FAM170B, PTPRC, ZNF768, OR1J1, INTS4, CR2, OR4C15, NRXN3, RARA, CRACD, LTK, ADAMTS18, HOXA3, S100A10, GPRC6A, NLRC3, MEF2B, ITPRID1, KCNK2, MYOT, FREM3, POC1A, KLHL32, PDGFD, CDHR2, CES5A, DUXA, SBK2, ACAP1, CRH, HADHA, SDHD, RAX, MYH3, ARHGAP39, TYW3, PAWR, OR52N1, RO60, MCF2L2, SMG6, PDE2A, NEURL1B, ITFG2, RHBDF1, CUX2, TMEM8B, PLB1, AKR1D1, NDRG1, OR5A2, PKM, SPATA20, STX1B, SLC38A6, ARHGEF10, TEAD4, PMPCB, CLCA1, RASSF1, THUMPD2, BCAR1, PAK6, ATP13A1, OR3A2, TGIF2, LINGO2, ANPEP, PRIMPOL, TBC1D1, DUSP2, DUSP23, MTTP, MVP, RBP3, COBLL1, WFDC8, KSR1, ENTPD4, LPIN3, SIPA1L2, CRISP2, USP4, C6orf118, NRXN2, P4HB, HCFC2, PDIA4, HMG20B, NPC1L1, PIWIL1, STARD10, TBK1, PRKD1, PEX5L, NLRP1, RB1CC1, CWC22, CCDC93, STX10, TULP3, GOT1L1, CD93, COL2A1, AREL1, DPYSL3, LAMC3, HAUS2, PGM2, GRIA4, SLC26A11, OR51L1, SMARCA4, TTYH1, ZNF846, GOLGA6L2, LATS2, DRD1, STRA6, LHX2, C1QTNF6, KRT26, USP29, TP53I11, CARD11, TAF4, RIMS2, LRCH3, FBXL7, KCNE1, FMO1, DGCR8, CSF1R, NPAT, DONSON, TMEM234, VEGFC, RAB14, EXOC2, CDH18, LTBP1, SCN3B, ZNF487, FBXO10, KRT5, SPMIP4, POP4, LBP, HPX, CCL24, HTR3C, COL8A2, FOCAD, MGAT3, ANO4, TXNDC12, SMG8, OR52B2, TTF2, NIBAN1, KCTD10, OVGP1, NR2E1, TMEM138, FGA, LASP1, STAT5B, FH, CNKSR1, TMEM132D, ADCY6, IL7R, TMCC2, SPMIP3, CASP12, ATG2A, OR2M2, FNIP2, TCAF1, NFX1, AFTPH, DPPA2, BRMS1, C1QTNF8, SEC31A, GABRR2, OCA2, LFNG, DHX9, FAM76B, FNDC7, ZNF331, CLCF1, KIF24, CNPY4, DCN, IPO8, SERPINB12, HEPACAM2, DEPDC5, PCDHA2, SLC17A8, KHSRP, TMPO, ARID1A, SLITRK6, RYR2, TTC24, TBXA2R, CABS1, SLIT3, DGKB, RAD51AP1, PCDHGB1, SDR16C5, ESYT2, PJA2, CAMSAP3, MYH13, RSF1, HECW1, SMPDL3A, ABCG8, CPS1, WDR35, ZNF324, JAM3, KHDC4, SYCP2, OR2V2, IGFBP5, ZNF536, SAMD4B, ZNF3, ZNF76, PKP1, NLRP7, OR1L1, TSC22D1, ZNF226, BTLA, CLIP3, OR56B4, SLC39A4, PRKCE, CDH13, TMEM168, APLNR, SELE, SLFN11, BRINP2, NUP210L, KLHL22, FUT8, GPR149, RAB6B, SIDT1, CADPS, COL16A1, KLK12, ZNF814, LIMS2, OR4C16, CYB561D2, CARMIL3, MAPK14, HOXD9, SEC63, C5AR2, INTS2, GCSAML, OR7A5, INTS12, ZFPM2, GAL3ST4, ITGAD, TGM6, BRINP3, RAD1, MYEOV, TRMT1L, PYROXD2, PER1, DISP3, SLC27A6, SLC45A2, ELMOD2, TSHZ3, ABI3BP, C12orf56, SEMA4F, UNK, SLC25A32, THY1, SPARCL1, ANKRD26, SALL3, NETO2, MYO7B, CLDN18, THSD7B, FAM120A, CFI, VNN1, FGF23, PDGFRA, PXDN, PLEKHH2, GIPC1, DCTN1, IQCF3, INSC, C10orf71, SRRT, ZNF484, IQGAP2, ADAMTS16, ETFB, BRAF, NEK4, DSG1, LUZP2, ZAP70, OR51G1, BEND6, MYBPC2, GBF1, YIPF1, POLG, DENND4C, AGBL5, EDRF1, CD3E, PZP, ZNF688, PRRT3, TAS1R2, ZFR2, OR9A4, KLHL30, KCNJ3, KIF13A, OTX2, PIP5KL1, ZNF418, ZNF229, WNK2, ATG14, SLC29A3, TDP1, RBBP6, IGFBP2, LRRN4CL, C10orf120, FGF9, SNTG2, OLFM4, SMYD1, GEN1, CNTNAP4, MAP7D3, TAAR8, MKRN3, CCDC171, B3GNT9, LELP1, IQSEC3, OR5D18, CPEB2, FERD3L, ANTXR1, SAXO5, B4GALNT2, DACH1, MYO1H, CYP4F2, LGR5, CASS4, TNPO2, FBXO24, DBF4B, OR4C6, CHST3, SHANK1, PHACTR3, SPOPL, NR5A2, GRM4, JAML, MYO3B, KCNJ14, IL12A, DNAJC7, ALDH8A1, CEP126, NLRC5, ADAMTS2, SHISA3, CHRNA4, AFAP1L2, DGKI, KRTAP26-1, KIAA1755, OTX1, PIRT, AUTS2, SNRPA1, NPAS3, ODAD3, FABP12, AZU1, ODF2, PDILT, KCNH4, ABCG4, OR8B8, USP48, ZNF775, LY9, NTRK3, MSL1, ASPNAT, SLC7A9, VWA5B1, MARK1, PRKCSH, ELP3, SLC6A9, PRR30, POLD1, APH1B, SAMD9, DOCK7, HCRTR2, C1S, SIRPA, KRT9, PLG, FCRL5, MYORG, AKT3, POU3F2, AXL, AQP2, PASK, TRIML1, TARS1, OR5I1, TEPSIN, ATXN2L, SOBP, ATP1A2, EPHA8, POM121L12, ADGRL3, SLC22A15, IL12RB1, RNF40, ZNF488, ASTN2, DGKH, TTC17, MICALL1, SLC16A14, UBIAD1, RUFY2, TOGARAM2, STK17A, LYRM9, DLX1, HRH2, DCAF5, ZNF333, WHR1, FCRL3, SLC5A2, SLC36A2, CCKAR, BLNK, ITPA, IGF2BP3, TYW2, CLDN7, CDH7, TRPV5, TAGAP, MAP10, TLR4, PPEF2, GEM, OSMR, GABRQ, SLC38A4, ZNF573, CLK2, AQR, EFEMP1, C1orf216, DQX1, CXCR5, TSPYL5, CUEDC1, GNL2, TMBIM6, MYH7, CTSD, WDR47, AP5Z1, STAT5A, KIF5C, RFX1, TGFBR2, TAFA2, MAP2K3, CASP8AP2, RNF150, CENPL, NPC1, RP1, CD80, KANSL2, NFATC2, NECAB2, KRT84, OR7G1, IL21R, COL9A1, GTF3C5, NRG1, VWDE, AQP8, SHOX2, EPHA3, SFRP2, CALCRL, ATF7IP, ANO8, XKR4, AOC2, TIMM50, KIF9, CSNK1E, USP50, TRIM72, CYP46A1, NCAPG, GDPGP1, COA3, CDK4, ATP4A, TCP11, PDCD1, SLC41A2, NCBP2, EXD1, TFDP1, OR6Q1, GZF1, EGR2, NEO1, MAT2B, STK32A, NOTCH4, AGAP3, HABP4, COL6A1, EGFLAM, DTL, FASTKD4, NMUR2, MTRR, ELMO1, BBS10, LRRTM4, CDK5RAP3, PTCHD3, GLI1, TOX2, CYFIP1, CEACAM18, KCTD8, SCIN, POM121L2, NSMCE3, LIPF, DRAXIN, PEAR1, FBXW9, DES, RAB11FIP5, NECTIN1, NXPH3, OR2T11, CDCA7L, PCNX2, NDST4, P2RX3, HOXB1, TAS2R3, AQP10, HS3ST4, ABCA8, OXSR1, GLYATL3, ANLN, EML1, RUBCN, SAMD5, NSMCE1, XPOT, RASAL3, RPGRIP1, LRRC18, COBL, PCDHGA7, ARRDC5, ADAM12, LHFPL5, OAS3, PMFBP1, SEPHS2, KLRF2, ITIH4, DAW1, DNAJC16, OR11H6, SLC38A9, CATSPERB, OR4K14, DDRGK1, AOAH, BRD9, MS4A4E, PRSS8, ACAD9, KCNA5, ABHD15, MYH4, EPS8L3, ZNF491, ECE1, OR9A2, CLEC4A, SSC5D, C1orf35, CCDC13, ZNF670, HECTD2, CKAP5, PAQR9, NID1, FCRL4, FANCI, UMODL1, STRN4, AURKB, AP2A2, ACVR2A, IZUMO1, RPS6KC1, ARHGEF4, NOS3, BNC1, CRX, DNAJC5G, KIRREL2, MYCBP2, OR51G2, PNMA1, COL22A1, DYRK4, CACNB2, NKAIN2, ADGRB2, IFT140, PRAME, RTTN, OR8J3, KAZN, SUGCT, SNX13, PITPNC1, IL4R, ZNF506, PTPRN2, HYLS1, OTOA, BMERB1, LGI1, ROBO3, KCNK3, PROM1, WWTR1, DPT, STRADA, SLC6A17, GABBR1, TNMD, PLEKHG3, DPP9, CIROZ, PPP1R3C, FTCD, KLHL25, CADPS2, TBC1D4, GRXCR1, SLC39A3, LRRIQ3, DIS3L2, HELT, GUCY1B1, GPR132, OR56A4, ANKRD34C, PHLDB1, LRFN5, KLC2, MSH4, SCG3, PAPLN, DHTKD1, OR13C3, SPATA16, BICRA, ZNF648, CCDC170, SIGLECL1, NADSYN1, SBK1, NCAPD2, TOX3
Column: mmc6.xlsx-Sheet1-sheet1_Mutations_in_2010_genes_in_164_NSCLCs; mmc6.xlsx-Sheet3-sheet3_Mutation_rates_of_2010_genes_in_164_NSCLCs
Caption: 2010 of the 2637 (76.2%) mutated genes found in WGS were captured and sequenced (**Table S7**)  Table S7Mutations in 2010 genes in 164 non-small cell lung cancers

Genes (1522): TRIP4, USH1C, DEPDC5, SCAPER, PABPC1, SLC7A9, GIPC1, FDXACB1, TFB2M, VEGFC, MCM8, SGIP1, WHRN, GRID2IP, ADCY7, SALL3, SLIT3, SLC6A20, IGSF22, ANKRD30A, TRIM17, FOXG1, ZNF333, SLFN14, SIPA1L2, CDC14A, PEX5L, P2RX3, TRPM3, ANKRD26, OR2F1, OR2B6, ARHGEF10, LY9, PCDHB11, ANTXR1, ECE1, KCNK2, DDRGK1, BRMS1, ANXA4, CASS4, PLEKHF2, CACNA1E, LPA, ITGAE, RANBP9, DSG1, EFEMP1, CPPED1, NPC1, CNTNAP4, ADARB1, ZNF331, TOX3, HNF1A, JAM3, SLC2A9, COPS5, INSC, OR5AC2, CAMK1G, TPRX1, OSMR, ADGRD2, API5, TOGARAM1, AQP10, DPP6, ASPH, KYNU, IL4R, SIGLEC12, OLFM3, SF3B2, RBFOX1, MTPAP, RTL1, TTF2, AGBL5, FCRL4, MAN1C1, PRR30, POP4, LPO, IL12RB2, ACAD9, LOXHD1, KAZN, C8B, OCA2, LDB2, PPEF2, CCDC54, CPNE6, SCN3B, RAF1, YES1, PRELID3A, POLN, SESN1, PLD5, PFKP, PLRG1, CDH8, SNTG2, PPFIA2, GLI1, ARPP21, TRIML1, CHST1, ARRDC5, FGA, ST18, TAF5L, POLD1, TPTE, ACTL6B, TRAPPC10, ELMOD2, RNASE4, BRINP3, OR51G1, KATNIP, DPH7, HECW1, TRPC4, CRLF1, PPM1B, GNA13, XPOT, DISP3, RALGDS, BPNT1, SEC14L5, CDKN2A, UMODL1, SV2A, ARNT, AXL, SERPINE1, KIAA1755, DPPA2, KCTD3, MYO19, KCNK17, NPAT, KLHL1, GRWD1, TBC1D1, PPARD, AEBP1, ZNF565, TAF1L, OPN5, OGDHL, SATB2, ARSI, KSR1, ADAMTS2, INTS2, ADAMTS13, SMYD4, OR2AK2, MVK, DDX31, LFNG, MYOT, CTNND2, CTTNBP2, ARHGAP44, OR7G1, OPLAH, NLRP12, SYCP2L, ZNF670, CRACD, LMX1A, FBLN2, GRM4, ERCC4, CTSD, TPX2, PCCB, PCNX3, OAS3, REDIC1, SERPINA12, OR4K14, ZNF521, FCRL1, ITFG2, TDRD5, MC5R, CDHR2, PHF20L1, SMG8, GRM8, TAS1R2, GPRC6A, FAM170B, RBBP6, PRIMPOL, ZFAT, AUTS2, TRIM11, SELP, HSP90AB1, MRGPRX4, TUBGCP3, CNTNAP5, KCNK13, ZFPM2, SLC17A8, DGKB, OR2G6, REG1A, ZSCAN5B, RBM46, GRM1, CHEK2, CR2, PLEKHG3, ASPN, SORBS2, PCDHB16, DAB1, HMG20B, ADAMTS12, CD5L, PAX4, MEF2B, LSM14A, C10orf71, ALCAM, ZNF335, MAGEF1, EBF1, CEACAM18, KIF17, FAM120A, ZNF804B, PDE2A, SARDH, P4HA2, CALHM5, GUCY2F, SLC44A5, SERPINB4, PACRGL, FIBCD1, TPH2, PAM, NKAPL, CD19, TBXA2R, CCDC150, RFX1, COA7, PMPCB, RPAP1, COL2A1, CRNN, ZBBX, TNMD, C11orf42, IFNK, BCL6, ADNP, RYR2, LBP, EPB42, CD93, GEN1, ATP1A2, CYP27A1, CCDC125, CTH, DLX2, TIMD4, PKP1, PIK3CG, ARHGEF37, DPF3, CHRNA4, IL31RA, PYGO2, SIX4, DNA2, LIN28B, LRFN1, CYYR1, DLL1, INPPL1, FBXO10, CASP8AP2, POLG, NPHP4, C2CD3, KIF18A, NRXN3, POM121L2, PTPN3, KHSRP, CACNG3, HS3ST5, RP1, ZNF195, FITM1, WNK2, TESMIN, CLSTN2, AP3B2, CREB3L3, ACE, SYTL2, COL3A1, MYH13, UGT2B4, OR56A3, OR9A2, SBK2, ATXN7L3, OR8J3, WNT5B, VWA5B1, CDH10, KIF18B, HAPLN2, FOXA1, TOPORS, VPREB1, PHACTR3, OR5D14, GRIA4, THSD7B, SHOX2, NUB1, PCDHA2, COG5, VWC2L, CTNND1, SEZ6, KRT84, BAMBI, EFCAB5, ZNF226, EXOC3L1, CFAP65, SNTG1, KRT74, ENTREP2, OVCH2, NXPH2, MYH7, KHDC4, JAKMIP1, ANXA7, TULP3, LNPK, KIF24, NCAN, SELE, LRRC32, PCDHGA7, BNC1, PYROXD2, GOT1L1, CALCR, CYP26B1, SPNS1, F10, IRF2BPL, FBXL7, HABP4, SIX3, NFX1, SLC7A8, ROBO4, TMEM168, OR4C6, RUFY2, TTC17, RAB11FIP5, GABRQ, WDR35, LGI2, COL6A1, GMEB2, JAML, CALCRL, SIGLEC6, CPXM2, SLITRK3, FUT8, MAP2K7, NCAPD2, ADAMTS16, SMC5, LRRFIP1, ZPLD1, CWC22, ZFP64, PTCHD3, TRHR, GDAP1L1, LGR5, EPHA8, GPD1, TPCN2, ATP4A, TNFRSF11A, ANAPC2, PSG5, SOS2, C1orf141, PNPLA8, TGM6, TSLIG3A, WDR27, FAAH, CFAP57, MTHFD1, PCDHGA2, IFNAR1, TBX5, IL10RA, C6orf118, LHFPL5, INTS1, HGF, MYH4, KCNV1, DPY19L3, RNF38, PLCB3, SEMA3D, GALNT14, TRPA1, GP2, NACAD, BRAF, ITGA11, ACAP1, ADGRL4, GPR148, BMP2K, ANO4, APLP1, XRN2, ZC3H13, CTU2, ESPL1, GRIP1, NXPH3, MINK1, PRRT3, MMP11, IRGC, GCNT4, OR8B8, MYOCD, ASPNAT, COL8A2, CAMK2B, ATP13A1, CHSY1, STK11, IFT140, MNDA, SLC26A7, RGS7, TSHZ3, DACH1, PIP4P2, DUSP16, MYO1A, ZNF804A, ADAD2, CD300LB, MTMR12, DTNB, ABCC5, AZU1, INHBA, KCNE1, NFATC2, TSSK1B, KCNB1, NPHS2, NPC1L1, BICD1, IGF2BP3, GIMAP6, RASGRP2, DLX1, ROR1, CDH13, CPS1, RABIF, DIRAS2, GCSAML, CRIP3, PASK, RAD51C, ITPKB, GALC, MIOS, LATS2, UBASH3A, UBR7, FASTKD4, SLC14A2, EPS8L3, SOAT2, MYBPC2, FBXO17, MDGA2, PEG10, ZSCAN4, PAPLN, GRM2, PDZD8, OR1L3, CYP46A1, PARVG, CASR, ZNF19, MFSD6L, OTX2, C3orf38, ADH6, MARK1, CD4, TP53BP1, CD1B, AFAP1L2, TRAF3IP3, FGF23, IL12RB1, CLEC2L, FERD3L, EPN2, CADPS2, PRSS38, STAMBPL1, CYP4F2, MASP1, SALL4, PROX1, DPT, HPS5, TUT1, KCNH2, GPC2, KIF20B, SEC31A, NID2, CHID1, KCNJ14, MYRIP, NECTIN1, ADAM12, TMEM38A, SUGP1, OR51G2, DUSP15, PAK1, KIF5C, BRF2, MGAT3, SMG5, NETO2, SPMIP3, FBLN1, MICAL1, PROM1, STRN4, ARHGAP25, CDH19, ZNF488, ADGRL3, DPP9, COL16A1, PTK7, ZNF667, DES, NOS3, HCRTR2, COL27A1, KCNA4, LUZP2, ABCG8, E4F1, NUP210L, EXO1, GARIN3, TMEM232, GTF3C2, ABCA9, OR6C6, NLRP10, AADACL4, KRT26, SLC37A1, ELMO3, IL21R, KCNK9, FOXA2, LRFN5, CHAF1A, TH, AMFR, AKR1D1, GNE, HELB, SACK1F, DUXA, NRXN2, LRRC7, ALDH1A1, SLC67A2, CRISP2, CCBE1, ZNF648, CNTNAP1, ZNF496, RB1, CNST, C17orf67, NLRP4, RASSF1, ODF2, ZNF491, JAG1, NLRP1, NOL4, SUGP2, AASDH, KIF16B, OR11G2, UBE4B, XKR3, OR2M2, CBY2, OR1J1, TRPM5, STAT5B, GABPB1, C10orf120, PREX1, DNAJC16, BICRA, DHTKD1, PEAR1, OR52W1, ZMIZ2, PRAME, C7, DENND4C, SNX13, EPHA6, CASKIN1, SEL1L3, TEKT3, OR10T2, TSKS, POLRMT, MCOLN1, OR6Y1, KCTD8, ASB5, PIP5KL1, SLITRK6, LPIN3, OLFM4, TXNIP, SF3B1, CSNK1A1L, ANGPT1, ZNF768, TMEM70, ARMC9, COL9A2, C1QTNF6, ZNF467, NLRP5, OR4C16, SLC22A15, TBK1, OR51E1, DACT1, ZNF484, SSTR5, SLC13A3, NMUR2, CEP97, TRIM9, ALDH1A2, GABRA5, TDO2, GIMAP8, NASP, DOCK7, KEAP1, TTK, VTA1, AP4B1, ADGRA1, LTK, FAM78B, EPHA3, OR2T10, CPNE7, MAP2K2, CPA2, ATF7IP, NEURL1B, SHANK1, SLC9A3, CD80, FOLH1, KCNH4, MRGPRD, DCN, PCYT2, CANX, MTTP, ELN, TMEM201, STRADA, INPP5B, LCP1, FEZF2, EGR2, SGCZ, GCKR, GMPR, FTMT, CDH22, BBS10, ARHGAP39, FZD9, ZFR2, KPTN, ARHGAP30, SGSM1, OR4P4, ADAR, ORC1, SLC22A12, SPAG4, REG1B, SORCS3, OR56A4, MYB, MYH3, PCSK9, PXDNL, USP48, CACNA2D4, CATSPERB, GBE1, ADSS1, IL1RAPL2, EXT2, MSH4, OR11H6, NFE2L2, EGFR, FMR1, MAML2, C2CD2, ARC, BRD9, SERPINB7, OR4C15, NFKBIZ, AKAP8, CNOT12, MYEOV, LRGUK, GYS2, KLC3, FAM78A, TARS1, VN1R2, ROBO3, KCNJ3, WDR47, SLC25A32, PRDM10, LHX2, PASD1, RXFP3, COL4A2, TAS2R16, OR6Q1, ANKUB1, LGI1, MYBPC1, MYH11, ZFP30, GRXCR1, PLEKHH2, EDRF1, CDH20, WASF3, XIRP1, TIPARP, CACNB2, R3HDM1, ZNF343, SAXO5, C1QTNF8, ST8SIA6, SEC63, TAAR8, ADAMTS4, GNL2, SCIN, CRX, CCDC102A, MTA2, RHBDF1, PER1, RB1CC1, SLC29A3, SEZ6L, KRT5, WDR49, PGM2, PAMR1, CPED1, CCDC61, FNIP2, EXOC2, WASF1, MYO3B, NR1H3, IL19, DZIP1L, MIER2, ZNF229, PRR12, GAS2L2, OR8K5, TAS2R1, NKAIN2, OR14A16, SLC6A1, CEP162, USHBP1, TOX2, COL5A3, MKRN3, SHMT2, PDIA4, TRO, SIGLEC1, NPTX2, AOAH, ISLR2, SLFN11, TEAD4, UBE2Q2, ZNF57, DTL, CHST3, MYO7B, REPS1, KLHL22, PTGFRN, NFATC1, SRRT, CARMIL3, ASTN2, NSMCE1, PTEN, THY1, OR11L1, ELOVL4, OXSR1, TCP11, ZNF688, KIRREL2, ADGRB2, OR10AG1, PDCD1, ALAS1, ME3, TTC24, SLC38A4, LRRC18, ITGAD, SLC7A4, MTRR, IQGAP2, SEMA6D, VRTN, DENND2A, OR2B11, TNR, GATA3, CUX2, ZNF415, FRMPD1, ALDOC, TRIM72, PAIP2B, NRG3, CNGB1, FBXW9, VWA3B, UBE2O, GRIA1, RAD51D, KDR, OR14I1, KRAS, NAALAD2, EPB41L3, MRC2, CWH43, ALDH8A1, MYPN, MORC1, SSC5D, POSTN, SCTR, TRIM68, CDCP2, OR52B2, LASP1, SVOPL, FNDC7, PTPRN2, EVC2, KIF2B, SEMA5B, LMNB1, EPRS1, DPYSL3, ZNF560, SMARCA4, USP29, CYP27C1, WASHC4, ENTPD2, KRTAP26-1, WDR62, EHMT1, CIROZ, SUGCT, DHX9, ZIC1, ZNF433, ADCY6, SMO, MAGEC2, CCKAR, BCAR1, TNFRSF9, TGS1, CLCA1, PARL, SLC22A7, SCUBE1, SCG3, SPHKAP, UBE3B, DCAF5, RAP1GDS1, EPHX2, OR8K1, PXDN, PGLYRP2, ABI3BP, MMP16, TBX18, HCFC2, KRT9, MYO1G, IMPG1, FCRL3, CRISP1, ATG2A, GJD4, CCDC136, FGD5, MYO1H, RAPGEF2, ZKSCAN1, COL4A1, LAMC2, GPA33, MRGPRG, ZNF573, TNFRSF1B, MAGEB16, C12orf56, WWTR1, ENOX1, CTNNA2, RUBCN, AGAP3, SLC6A17, HRH2, ANLN, VWA3A, UROC1, FAM124A, GLYATL3, PRKACB, CHN2, RNF40, RARA, PLCXD2, KLHL28, TDRD10, ZFYVE1, PRKD1, RBP3, NLRP13, HNF4A, TSPEAR, ELAVL3, ITIH2, MGAT4C, SLC6A7, RUNX1, CCT8L2, PRSS1, MUC13, FAM53A, OPTC, CATSPERT, MASP2, SAMD9, SYT4, NLRC5, SLIT2, ADGRA3, SPATA16, NCOA2, ITGAM, SGK2, COL17A1, SLC28A1, IFT172, NCAM2, CPN2, SLC6A15, POM121L12, CFAP69, NIBAN1, FAM234A, SLC26A4, MPPED1, IQCF3, CFI, APLNR, LTBP1, S100A10, CYP8B1, ZNF800, NUP107, SYMPK, PAPPA2, CRTC1, ARAP1, KIRREL1, OR2T11, CASP12, CABS1, PCDHGB1, RPGRIP1, TRMT2B, COL13A1, PDZRN3, KLF17, FCGRT, NOS2, NCAPD3, CYFIP1, KCNG1, ODAD3, SIRPA, INSRR, ABCC8, SMPDL3A, RNF123, PAQR9, FAM194C, POU6F2, PHLDB1, PCDH18, SAMD4B, DCLK2, ELMO1, MAP2K1, HOXA3, TRDN, TP53, ZBTB4, SIDT1, CXCR5, ADAMTS10, PGC, CLCF1, BAZ1B, UNC45A, PRCP, POU3F2, ACTL8, CLPB, KRT82, TMPO, PCARE, CPA4, KLHL25, ALPL, UBAP2L, SLC16A14, ITGAL, NSUN2, AFMID, CEP126, HTR3C, ZMYM1, ITPRID2, NALCN, STK31, COL24A1, ANPEP, OR4K2, NOVA1, OR9A4, NES, MC3R, DNMT3B, MCF2L2, ADCY2, THUMPD2, SPG7, DGKI, AHSG, NUCLEOLIN, ITFG1, AKT3, ABCG4, PLXND1, SLC4A2, IQUB, SPOPL, DARS1, NRG1, SEC23A, GREB1L, PRDM4, TMEM196, OR5D18, SLC27A6, C11orf21, FREM3, OR56B4, TMCC2, SLC5A4, MMRN1, CHAT, GAL3ST4, DRD1, SYCP2, SLC38A9, CYP7A1, KCNH7, DGKH, HTR7, LRRN2, CFH, RNF112, MFRP, MAP7D3, KRT76, XIRP2, BMERB1, MS4A14, GABRR2, PLG, LY75, LRRC39, NR4A2, BCAN, KIT, ANK2, MUC7, USP50, SMG6, CDH16, PYDC2, PDE1B, OR52R1, AK9, OR6A2, COPS9, B3GNT3, COL9A1, ROCK1, OXCT1, SLC44A1, IQSEC3, EGFLAM, ZHX1, PCDHA1, MTUS2, KLRF2, SRMS, VPS41, CRP, RASAL3, RNF150, OR4A16, CES5A, CSF1R, LINGO2, SLC6A18, CRHR2, ADGRB1, CCDC171, ATL2, KIF6, VWCE, AFAP1L1, FH, ZAP70, IGFBP5, SLC12A3, NELL1, HADHA, BCL2L13, UMOD, SLC22A25, DCDC1, GRK6, GNAS, IBSP, SLC45A2, OTOA, B4GALNT2, SMYD1, TMTC2, SPATA20, NOBOX, RPS6KC1, NECAB2, SLC39A12, IWS1, G6PC2, ABCA8, CD163L1, SLC36A2, MS4A7, PZP, SLC29A2, UACA, PPP2R1A, CLIP2, ADGRB3, MAP4, TMCC3, SEMA4F, LAMB1, RGR, GPR149, ZNF418, ACVR1B, ZNF846, DOCK2, ZNF671, TSKU, ANKRD34C, COL22A1, PRSS12, SEPSECS, CDH7, PRKCE, IQGAP3, RAD54L2, SERINC5, SERPINB12, BRINP2, ADAMTS18, ITGAX, CACNA2D1, ZNF76, NDST4, TMEM234, CCDC93, PCNX2, LRRC4C, GFOD1, TMEM8B, MVP, GEM, OSBPL5, ARHGEF25, COBL, DPY19L2, OR5J2, RAD51AP2, PNMA1, PPFIA4, RNF43, CRYBA4, PIWIL1, AOC2, TMEM132C, HOXB1, HELT, PDZRN4, ACVR2A, PRAMEF12, C1QTNF7, KLHDC10, CFAP61, OR5A2, OR7A5, KCNK3, GLI2, IL7R, SPEM1, TTYH1, CNKSR1, MARCO, PMFBP1, VNN1, TBC1D4, CENPL, ABCC4, BEND6, PTPRC, FMO1, TRMT1L, AQR, TRIM37, GUCY1B1, HS3ST4, TRHDE, SPP2, ADRA1D, HSPB3, RAX, HPX, AMH, FBXO40, PIK3CA, ARHGAP24, DCTN1, ABHD15, DOCK1, KIF13A, LENG8, NELL2, XKR4, SPO11, KCNT1, SDR16C5, COL1A1, LRRTM4, NRCAM, POTEF, SACK1B, STAP2, VANGL2, ADAMTS20, NR2E1, HEPACAM2, SALL1, HAS2, DSG3, TMEM132D, CAPZA3, TROAP, NID1, TSPYL5, LIMS2, ESRRG, KLHL32, NTRK3, OTX1, CCDC13, LAMC3, FRMPD2, ESYT2, OR1Q1, CPEB2, SLC41A2, TBC1D19, CARD11, NFATC4, OR52N1, FCRL5, PHRF1, TGFBR2, IQCK, PCDHB3, MYOZ3, RSF1, ITPRID1, UPF2, RTTN, DNAJC30, TFDP1, OPRK1, RSL1D1, ADAM30, CYP51A1, HHIP, ZNF536, TNPO2, AGTR1, TAF4, FAM193B, CHRDL2, SPOCK3, HS3ST2, HDAC11, ESF1, FBXO24, PDGFRA, TCHH, SOBP, OR2C1, OR6F1, MYH1, ABCC6, GBF1, ZUP1, ITGA8, KCNA5, TLR4, HOXA6, SBK1, SLC39A3, RIMS2, TDP1, SLC9A9, ZNF835, EPS15, ELAVL2, TRPV5, KLHL30, SCN10A, PRDM15, GPR37, KIAA0319, CEP89, LSP1, VWDE, HEATR3, KL, IPO8, PAX9, NLRP7, LRCH3, TBX15, TUBGCP6, SHCBP1L, DARS2, ZKSCAN5, STRA6, CKAP5, RYR1, CACNA1S, ADAMTSL5, SI, COL14A1, LCT, CDH12, MAP2K3, ERG, OR2V2, KIF4B, NTNG2, NPAS3, C1QTNF2, GP6, TRIM24, LRRIQ3, CADPS, PDE1C, ARID1A, RDH13, NLRP2, MAST2, ABCB1, BMAL1, SLC30A10, ADAM10, SATL1, SPARCL1, TSC22D1, ERN2, PLCH1, SEPHS2, KCNIP3, ATG7, DQX1, PLB1, KLK7, NCKAP5L, ZNF224, SP140, BTRC, CDH18, NADSYN1, HELLS, MPEG1, ADGRF3, VSTM1, AP2A2, YIPF1
Column: mmc6.xlsx-Sheet2-Sheet2_The_recurring_mutated_genes_in_164_patients_from_both_regions
Caption: 2010 of the 2637 (76.2%) mutated genes found in WGS were captured and sequenced (**Table S7**)  Table S7Mutations in 2010 genes in 164 non-small cell lung cancers

Paper: PMC4534757 (part 1 of 2)
